Paper: PMC7072752
Source: Rummagene, which extracts columns of genes from supplementary tables. Genes are given as human symbols even where the study used another organism, and not in the table's order.

Column: cells-09-00514.nxml--Unnamed_0
Genes (11): KIR2DL1, KIR2DL2, KIR2DL3, KIR2DL4, KIR2DS1, KIR2DS2, KIR2DS3, KIR2DS5, KIR3DL2, KIR3DS1, TEAD1
